Source: Rummagene, which extracts columns of genes from supplementary tables. Genes are given as human symbols even where the study used another organism, and not in the table's order.

Genes (6): GPANK1 CLIC1 PRB3 BAG6 MSH5 C6orf47
Column: ircmj-15-14148.nxml--Unnamed_0

Paper: PMC3955511
